Paper: PMC10781467
Source: Rummagene, which extracts columns of genes from supplementary tables. Genes are given as human symbols even where the study used another organism, and not in the table's order.

Column: aging-15-205400-s003.docx-0-Protein_name_abbreviation
Caption: by apheresis (APHERESIS), and three months after stem cell infusion into the ovary (POST; **Supplementary Table 1**)
Genes (157): PLTP, THBS4, HGFAC, SHBG, PRG4, GGCT, CETP, A1BG, PRG2, LPA, CFHR5, SCN2A, MASP1, IGF2, BTD, SERPINF2, C1QB, APOD, LCN2, PIP, GSDMA, VCL, LYVE1, SERPINA1, SLC25A6, PCSK9, KNG1, IGLL1, THRB, ERAP2, APOH, APOC1, ICAM1, CD44, GSTP1, PIMREG, ACTB, CYP21A2, SELL, GGH, ASPG, ATRN, QSOX1, BLMH, KLKB1, MRS2, MMRN2, F13A1, PKP1, CRP, PROC, KPRP, EFEMP1, MASP2, POMC, C1QA, HBB, FCGBP, C4BPB, FBLN1, APOA2, PPIB, ICAM2, NID1, PTGDS, FLNA, APOM, SELENOP, HRG, GPX3, REG1A, PPBP, CD109, APOC3, AZGP1, PON1, HABP2, PZP, IGF2R, CFB, COMP, MIA2, SPP2, LCAT, ANXA1, TNXB, PROCR, VWF, ENPP2, VCAM1, CPN2, CSF1R, SNED1, CD5L, SERPINF1, C1QC, LBP, APOE, APOA1, SAA4, C1RL, IGFBP5, APOL1, CD14, APOF, CFHR2, GP1BA, ANXA2, PRDX2, APOC4, ECM1, FCN3, ITIH4, ALDOA, CAMP, C1S, TGM1, SERPINA10, XPNPEP1, ALCAM, NCAM1, ITIH1, PROZ, CNDP1, AOC3, VASN, C4BPA, ERAP1, FABP5, SAA1, APOC2, ITIH3, MRC1, LAMP2, C2, LRP1, APOA4, IGFBP3, FETUB, FN1, PEPD, PPIA, VNN1, ITIH2, HBZ, PROS1, APOB, F13B, PRDX6, LUM, CNTN1, CR2, SERPINA3, AHSG, C1R, AMBP, ERVMER34-1

Column: aging-15-205400-s003.docx-0-Gene_name
Caption: by apheresis (APHERESIS), and three months after stem cell infusion into the ovary (POST; **Supplementary Table 1**)
Genes (272): C9, CNTN1, ICAM1, FBLN1, PRG2, KNG1, C3, PLA2G7, CFB, CHL1, IGF2, IGFALS, ITIH2, C4BPA, SERPINA3, APOD, ENPP2, HPX, FLG, IL1RAP, CNDP1, CFH, HBA1, GAPDH, KPRP, LCN2, MRC1, PPIB, LRP1, CTSD, LCP1, CAMP, C7, IGF2R, FGA, LGALS3BP, TF, AHSG, AFM, SERPINA4, CLU, LCAT, ADGRG6, ECM1, THBS4, GC, SERPING1, CR2, APOC2, CPN2, PPIA, CPN1, SPP2, KRT9, F7, SNED1, MIA2, APOC1, ANGPTL6, GP1BA, FCGBP, PLTP, MINPP1, LYVE1, LUM, PROCR, BTD, KRT1, C8B, AOC3, S100A9, LYZ, SELL, APOC3, CFL1, NAGLU, SLC3A2, VASN, ANG, PLG, C1R, VNN1, APOH, KRT10, GSDMA, KRT13, C4A, ADIPOQ, ACTB, JUP, A2M, AZGP1, ITIH3, CDH5, GSN, FGB, APOM, SERPIND1, SHBG, C8A, PRDX6, APOB, COL6A3, GSTP1, SAA1, APOE, KRT77, SERPINA5, PEPD, SERPINF1, FGG, LAMP2, PCSK9, APOL1, CETP, CFP, PRG4, C1QA, ANXA1, F11, SERPINA11, SERPINA6, ALDOA, APCS, MASP1, F10, CP, PROC, F13B, LILRA3, IGFBP3, PRDX2, ICAM2, CFI, MAN1A1, ATRN, HBZ, SERPINA1, S100A8, HP, ALB, COMP, FN1, SERPINC1, ADAMTS13, EFEMP1, TNXB, C4BPB, SERPINB3, CA1, PON1, KRT2, ARG1, ACTG2, AGT, F9, CFHR5, CLEC3B, PSMB2, NID1, ERAP2, FLG2, CRP, PKP1, SERPINA7, KRT71, CRISP3, CD163, VWF, SERPINF2, A1BG, IGFBP5, BLMH, MST1, APOF, KRT4, FLNA, F5, C2, HABP2, VTN, FABP5, GPX3, DNAH2, QSOX1, C8G, CFHR2, ERAP1, PROS1, GPLD1, F2, CSF1R, RBP4, F13A1, RPS27A, DOP1B, APOA1, CD5L, PGLYRP2, C5, PCOLCE, TTR, AGA, CTSS, HRG, REG1A, FCN3, C1RL, PFN1, KRT16, GGCT, PIP, VCL, C1QB, KRT14, FETUB, KLKB1, KRT17, MASP2, KRT3, MAN2A1, VCAM1, C6, PZP, DSP, ANPEP, CAT, SERPINA10, CDH1, NCAM1, HEATR5B, CPB2, KRT5, LBP, HGFAC, C4B, BCHE, CFD, PROZ, HRNR, KRT78, PCYOX1, ANXA2, SAA4, AMBP, CD109, C1S, ITIH1, MMRN2, APOA4, IGLL1, THBS1, ALCAM, GGH, PTGDS, LPA, LRG1, B2M, C1QC, SELENOP, APOA2, HBB, TGM1, F12, ARHGDIB, PPBP, CD44, TGFBI, CD14, APOC4, ITIH4, KRT6A

Column: aging-15-205400-s003.docx-1-Gene_name
Caption: by apheresis (APHERESIS), and three months after stem cell infusion into the ovary (POST; **Supplementary Table 1**)
Genes (392): KRT3, GIMAP1, FCGBP, POF1B, HSPG2, MSN, APOL1, H4C1, PCYOX1, KRT13, PLG, CSH2, BLMH, FLG2, APOD, ACAT1, PKP1, LILRA3, C8A, GLIPR2, MMRN2, HRG, KRT5, DSG2, C5, C1S, NCAM1, QSOX1, KRT10, PGLYRP2, CETP, KRT27, APOH, CPQ, JUP, HRNR, AMY1A, CA2, MRC1, IGF2R, FN1, TFRC, PTPRJ, CRISP3, TGM3, VNN1, APOC2, KRT77, ABCF1, MASP1, PSMA2, LUM, CPN1, MAN2A1, GSN, CTBS, CAT, PF4, SAA4, PCSK9, CRTAC1, HPX, THBS1, PROS1, FGFR1, SERPINC1, SERPINA4, ANGPTL6, DSG1, IL6ST, CNTN1, C8B, H2AJ, SORD, C4B, CLIC1, KRT4, BCHE, SERPINA6, HSPB1, VCP, KRT2, PEBP1, F5, APOA1, CNDP1, AGT, F10, NCAM2, KNG1, MCAM, APMAP, APOA2, CFH, JCHAIN, MST1, IGF2, ALB, HBG1, H6PD, KRT6B, ACAT2, REG1A, ITIH3, SCN9A, TIMP2, AMBP, RIDA, AGA, FCN3, C9, NID1, TAGLN2, MMP2, FAH, COLEC11, HGFAC, KRT1, DEFA3, PRDX1, LPA, CD163, C1QA, CRYZ, CHAD, CD5L, ACTN1, ENPP2, ERAP1, HABP2, C8G, LDHA, FGG, HPD, HSP90AA1, DNAH2, C1R, COL6A1, SERPINA5, MIA2, KLKB1, CSTA, ASL, VWF, IGFBP3, DBH, SELENOP, SAA1, LRG1, FBP1, SELL, ATRN, LTF, ALCAM, F13A1, PPBP, B2M, DSP, PNP, KRT14, APOF, CLEC3B, CTSD, LRP1, TNC, KRT6A, C7, BHMT, PROZ, GC, BTD, PTPRG, ANXA2, HBZ, FGA, FBLN1, ANXA1, CD14, EFEMP1, APOM, F11, SPRR1B, YWHAZ, PSMB3, PGK1, SLF2, IGFBP5, F13B, HBD, CSF1R, CDSN, KRT78, ITIH1, LCN2, F7, KRT83, GAPDH, CFP, ADH4, OLFM1, PSMA5, KPRP, PROC, PRDX2, CFB, C3, AFM, SERPINB3, PTPRF, ECM1, COL18A1, LDHB, SBSN, SNED1, CHL1, ZG16B, AOX1, PSMB1, ANG, C6, GGCT, FLG, B4GAT1, FLNA, LBP, HSPA5, ABI3BP, C4BPB, PZP, APOA4, CPN2, PKM, CTSS, COMP, CDH5, UMOD, CP, RBP4, ANPEP, SERPINA7, TF, PON1, CHI3L1, MBL2, APCS, C4A, DCD, AHSG, CASP14, PSMB6, NCCRP1, CST3, TTR, CFHR1, IGFBP7, GSTO1, C4BPA, APOC4, C2, MASP2, VCAM1, FTL, A1BG, PSG7, APOC3, CDHR2, FETUB, C1RL, PTGDS, CACNA2D1, PDGFRB, PVR, LYZ, PPIA, SERPING1, THBS4, APOC1, ARG1, SERPINF1, KRT80, LCAT, GGH, ERAP2, PLA2G7, TXN, PSMA7, ENO1, MINPP1, S100A8, SHBG, TNXB, ASS1, SERPINA10, TIMP1, PRG2, LGALS3BP, GP1BA, HBB, KRT16, SERPIND1, GPX3, C1QB, APOB, FABP5, ORM1, SERPINB12, ITIH2, ALDOC, MDH1, SERPINA3, RNASE4, CFD, TGFBI, HBA1, KRT9, BOD1L1, SERPINA11, PCOLCE, A2M, ACTB, VASN, FGB, COLEC10, SERPINA1, CR2, NPC2, F12, COL6A3, AZGP1, GSDMA, VTN, CDH1, F9, MAN1A1, LCP1, PTX3, PIGR, CD93, CPS1, CA1, NRP1, CDH13, PLTP, TGM1, FH, ADIPOQ, SSC5D, CRP, IGFALS, TALDO1, CFHR5, PSMA6, CLU, IGFBP2, HPR, F2, S100A7, PROCR, ICAM1, BST1, TKT, PRG4, ITIH4, DDT, GPLD1, SPP2, SERPINF2, CPB2, ALDOB, CES1, FCGR3B, CFHR2, PFN1, VCL, C1QC, SPARCL1, HP, COL15A1, NAGLU, VSIG4, APOE, CAMP, TLN1, ALDH1A1, FUCA1, ADAM12, CFI, PSG9, KRT17, PIP, SOD3, DSC1
